Paper: PMC6572769
Source: Rummagene, which extracts columns of genes from supplementary tables. Genes are given as human symbols even where the study used another organism, and not in the table's order.

Column: 41368_2019_Article_53.nxml--Class
Caption: subdivided into two categories— classical (classes I, II and IV) (see Tables 1 and **2**)  Summary of Class II and IV zinc-dependent HDAC isoformsIIaHDAC5HDAC7HDAC9IIbHDAC10IV
Genes (5): HDAC10 HDAC5 HDAC7 HDAC9 ST6GALNAC4
